Paper: PMC5362379
Source: Rummagene, which extracts columns of genes from supplementary tables. Genes are given as human symbols even where the study used another organism, and not in the table's order.

Column: v1.xml-Table_1-Unnamed_2
Genes (32): RPS6KA5, SOX6, ACTL7B, FOXL1, FOXK1, PSAPL1, MEF2C, PRPS1L1, FGFRL1, FYCO1, OSBPL2, CLDN14, HPS5, WNT16, ESPL1, LRP5, PLEKHA6, URI1, IDUA, TMEM135, TNFRSF11B, PTH2R, ZBTB40, CCDC170, AKAP11, AGTPBP1, SMOC1, WDR19, KLF9, PKIA, ZNF366, PIK3CG

Column: v1.xml-Table_1-Unnamed_8
Genes (7): SRMS, WNT16, GPATCH1, IDUA, DNAH8, ESPL1, IBSP
